Paper: PMC6558199
Source: Rummagene, which extracts columns of genes from supplementary tables. Genes are given as human symbols even where the study used another organism, and not in the table's order.

Column: fendo-10-00333.nxml--Gene
Caption: PPGL is caused by a germ-line mutation of one of these genes (10, 11) (**Table 2**)  Genes implied in the pathogenesis of Pheochromocytoma/paragangliomaATRXBRAFCDKN2AEGLN1/PHD2EPAS1FGFR1FHH3F3AHRASIDH2KIF1BKMT2DMAXMDH2MERTKMETNF1RETSDHASDHAF2SDHBSDHCSDHDTMEM127TP53VHL
Genes (25): ATRX, BRAF, CDKN2A, EPAS1, FGFR1, FH, H3-3A, HRAS, IDH2, KIF1B, KMT2D, MAX, MDH2, MERTK, MET, NF1, RET, SDHA, SDHAF2, SDHB, SDHC, SDHD, TMEM127, TP53, VHL
